Paper: PMC7076828 (part 2 of 2)
Source: Rummagene, which extracts columns of genes from supplementary tables. Genes are given as human symbols even where the study used another organism, and not in the table's order.

Column: 12906_2020_2815_MOESM8_ESM.xlsx-Table14-Supplementary_Table_S14_Pathway_of_Hepatitis_B_targets
Caption: The PI3K-Akt signaling pathway contains 39 proteins, the Epstein-Barr virus infection contains 32 protein, 2**8**  Additional file 8: Table S14. Pathway of Hepatitis B. Table S15. Four topological feature values of Pathway with Hepatitis B target
Genes (278): STAT3 TNF LGALS3 APOBEC3C HMGB1 IKBKB HLA-DQB1 PPIB HLA-DRA ANXA5 CDKN1A IFIT1 TNFSF10 FLNB PSMB8 CCR5 IRF3 RIGI EIF2S1 OAS3 PPARA GSTP1 INTS10 IL10 CYP17A1 APOBEC3B PPP2R3A CLDN4 TAP2 PYCARD PSMA7 CEBPB EIF2B3 HLA-E IFNGR1 MAVS KCTD9 HLA-DPA1 CIITA CXCR3 IL4 APOBEC3G HSPD1 CD209 IL2RA C5 NOP53 E4F1 KRT18 IGSF8 NOS3 CD74 CHUK PIK3R1 DDX60L C3 EIF3J LAMTOR5 VIM MOV10 VAPA SOD1 CCL5 PRRC2C H1-4 SH2B3 HNRNPK SMN1 LAMP1 HLA-A IFNAR1 BTBD1 RIT2 PLCG1 TNFAIP3 NOLC1 FBXL2 PLG ADI1 NELFCD RC3H1 PPARGC1A CCR2 HLA-DPB1 ICAM1 RBCK1 TICAM1 IGF2BP1 URGCP ISG15 IKBKE AMBP CD14 GOT1 IFNA1 RUVBL1 APOBEC3F ABCB1 ADRA2B POLR2A IL13 IRF1 ATG5 HNRNPD THBS4 GFAP RFX1 LTBR LPGAT1 CD4 CD80 MET CDK5RAP3 AP1G2 ESR1 NELFA HCK STAT1 IL2 HNRNPA1 SRC KIR2DL3 COX5A PTK2B IL4R PTGS2 CHI3L1 IFNLR1 POLR2E AR NFKBIA IL1B PATL1 HLA-DQA1 AIRE IFNB1 AGT SCARB1 SRPK1 MRPL3 CUL5 CD55 NPM1 EGFR HNF1A SELL HIBADH MICA CREB3L1 AIM2 RXRA FASLG IFIH1 CCDC85B CXCL10 ITPA CCL2 C1QBP URI1 TRMT10C PKN2 ATG12 GRB2 CDKN3 RARB PSMB5 TAP1 GPS2 CD86 AIP ALB FAS CD79A OCLN TNFRSF1A IFNA8 SOCS3 NFKB1 SPP1 BECN1 MBL2 ACBD3 CD93 CPD SMPD1 BIRC5 ADAR APOA2 HLA-DRB1 DDX3X CXCR4 CREB1 PELI1 CHCHD2 TLR9 SGK1 CCDC86 SON FN1 MX1 PML IFNAR2 OAS2 SOCS1 DDB1 CPPED1 AGTR1 IFNL2 CD8A IFNL3 SMC5 TNFSF9 NR5A2 CP CD40LG FKBP8 AGO4 HLA-C PIK3CA CMTR1 CEBPA HSP90B1 APOE IFNA2 RFX3 AXIN1 CD40 EPHA2 IFNGR2 TGFB1 KRT8 CDK1 IGF2 RFX2 JAK1 LDLR APP PSMA3 DDX60 SSB TP53 PDCD1 CCNA2 CEP44 TNFRSF14 LTA C4A CD81 APC NOP16 BLNK MICB KLRK1 IKBKG IFNG TLR4 HGF FYN LGALS9 LDHA PTPRC IL10RB ARID2 CTLA4 YWHAE BAX GABARAPL2 CREB3 SRPK2 CFB IFI16 GOLPH3 SPATS2L PSMD1 CDH1 EIF2AK2 PSMB9 HLA-B

Column: 12906_2020_2815_MOESM8_ESM.xlsx-Table14-Unnamed_1; 12906_2020_2815_MOESM6_ESM.xlsx-Table_S11-Unnamed_1
Genes (273): RC3H1 CLEC4M H1-4 IL4R FASLG TP53 MMP1 TRMT10C OAS3 APOA2 RUVBL1 TRIM56 KRT19 ISG15 TG GFAP JAK1 TBC1D20 PLCG1 PUM3 LRRFIP1 IFNGR2 SMN1 TNFSF9 POLR2E RFX1 SRPK1 IFNL2 TNFRSF14 SRC PLG MAVS OCLN RFX4 TLR4 HNRNPA1 NOP53 PSMB8 UCHL1 GRB2 IFI16 TAP2 CCL5 CEBPA IL4 AMBP BECN1 RARB CCR5 LGALS3 GOLM1 CD55 RFX3 IGSF8 SOCS1 GPS2 XRCC1 ICAM1 RBCK1 CEBPB TLR9 MRPL3 PSMB5 HLA-E ATG5 HCK PTGS2 PELI1 FBXL2 C5 FLNB SRPK2 SARAF CUL5 HNRNPK LTBR UBE3A MET MX1 ITPA BIRC5 KCTD9 SUPV3L1 NELFA PPARGC1A IFNGR1 IL2RA CHCHD2 KRT8 TAP1 PPIB OAS2 CDKN3 CD4 TNF HSPD1 IFNL3 PML NFKBIA IFNA8 FYN RSF1 GPR183 PSMD1 PSMB9 CCR2 HMGB1 AGO4 TGFB1 PPARA HLA-DPA1 CFB TIGAR CD74 VPS4B TPH1 SRCAP PYCARD SELL VAPA PIK3CA MB STAT1 SLC17A5 MICA IL10 THBS4 RXRA NUP153 LAMP1 TNFAIP3 CXCL10 LAMTOR5 PSMA7 SLC25A15 HLA-B TNFSF10 PKN2 FAS KIR2DL3 KLRK1 FKBP8 SGK1 C1QBP IFNAR1 MOV10 PTK2B SH2B3 DDB1 HPX SOD1 ATG12 VIM PSMA3 TNFRSF9 SOCS3 EIF2B3 DDX3X HSP90B1 PIK3R1 APOBEC3G IFNLR1 CXCR3 EIF2S1 AFP PRRC2C FOXP3 GYPA KRT18 NPM1 SRXN1 CXCR4 IFITM1 IFNAR2 HLA-DQA1 TRIM14 CD14 CTLA4 CREB3 TFB2M EPHA2 PNKD TRIM22 URI1 SMC6 LDLR CREB1 BAX IKBKE HNRNPD SPP1 PPP2R3A NOS3 PTPRC IKBKG SON VDR GOT1 HAVCR2 PATL1 ELF2 CD79A CDH1 TP53RK C4A LDHA NOLC1 HLA-DPB1 HNF1A HLA-DRA CREB3L1 SPATS2L GABARAPL2 AGT LTA NELFCD ATP5MK SERPINB3 ALB CD40 HLA-DQB1 CDKN1A COX5A IL2 NR5A2 AXIN1 CDK1 TICAM1 RIGI LGALS9 NOP16 ANXA5 IGF2BP1 EIF2AK2 TNFRSF1A HGF RIT2 IFIT1 DGAT1 ESR1 YTHDC2 PPID CD8A IKBKB STAT3 FN1 SEPSECS EGFR IL1B CYP17A1 HLA-C ADI1 SSB APOE CEP44 C3 CHUK SCARB1 HLA-DRB1 VAPB IFIH1 NFKB1 IRF3 ABCB1 BLNK GSTP1 CD81 MBL2 OASL POLR2A C18orf21 EIF3J CD86

Column: 12906_2020_2815_MOESM8_ESM.xlsx-Table_15-Supplementary_Table_S15_Four_topological_feature_values_of_Pathway_with_Hepatitis_B_targets
Genes (187): IKBKE ESR1 CXCR3 LGALS3 PPP2R3A SRPK2 KCTD9 MX1 EIF2S1 LTBR DDB1 IFIT1 C4A TICAM1 NFKBIA DDX3X INTS10 PSMB9 APOA2 SRCAP PLCG1 NUP153 IKBKB IRF3 POLR2E CCR2 NOP16 HLA-C CTLA4 STAT1 ABCB1 PSMA3 HMGB1 KRT18 FYN CDKN1A SMN1 UCHL1 GFAP YTHDC2 IL2RA CFB MET HNRNPD CEP44 PTPRC EIF3J PSMA7 PML CCR5 TP53 SH2B3 IGSF8 IFNA8 PNKD STAT3 HNF1A TNFRSF14 SRPK1 LAMTOR5 SRC HLA-DPA1 SELL SGK1 CEBPB EGFR IFI16 TLR4 NPM1 ELF2 VIM PUM3 FN1 IFNG TNFRSF1A CXCL10 GPR183 GRB2 MICA SMPD1 AMBP PSMD1 APOBEC3B UBE3A RUVBL1 MAVS TAP1 TRIM56 PPIB PELI1 AGT NFKB1 HIBADH KLRK1 GOT1 HNRNPA1 PPID VAPA JAK1 GSTP1 FAS TAP2 TNFAIP3 OAS3 AP1G2 PPARGC1A RFX1 APOBEC3G HLA-E LDHA IFNGR2 MICB PLG MOV10 PIK3CA IGF2BP1 PSMB5 POLR2A HSPD1 SOCS1 LGALS9 RC3H1 ICAM1 HLA-DQB1 KRT19 HNRNPK CD40 SERPINB3 IFNB1 FOXP3 CD8A FLNB CD81 ATG5 TRIM14 CD55 PSMB8 SPATS2L ADRA2B APOE ADAR SOD1 LRRFIP1 CCNA2 CHUK GOLM1 CD4 IFNLR1 MBL2 IFIH1 EIF2B3 ALB IKBKG IFNA2 GABARAPL2 RIGI IFNGR1 ISG15 IFNL2 RXRA IFNAR1 SSB CD79A NR5A2 IFNAR2 SRXN1 RBCK1 AGTR1 MRPL3 HGF NOP53 SON NOS3 PIK3R1 CDK1 KRT8 SOCS3 IL2 FASLG IFNA1 HPX CXCR4 EIF2AK2 ANXA5 TNFSF9 GPS2 TNF

Column: 12906_2020_2815_MOESM3_ESM.xlsx-Table_S7-Unnamed_4; 12906_2020_2815_MOESM3_ESM.xlsx-Table_S8-Supplementary_Table_S8_Four_topological_feature_values_of_targets_in_target-compositive_compounds_network
Caption: affected by a few compounds. For example, the F2 target can be regulated by 1**3**  Additional file 3: Table S7. Prediction of putative targets for compositive compounds YGL capsule. Table S8. Four topological feature values of targets in target-compositive compounds network
Genes (245): FASN GSK3B CTRB1 OPRD1 IRF1 OPRM1 CES1 GSTP1 MMP9 ADRA1A LDLR CD40LG PTGER3 IL10 CHRM2 CCNB1 RASA1 CXCL8 CHRM1 PGR CXCL11 AHR CDK4 ADIPOQ APOB RXRG GABRA3 ADRA2A GJA1 HIF1A PTGS1 RELA NR1I3 DIO1 CYP3A4 IL2 PPARD ERBB3 CA2 SLPI CASP8 SLC6A4 HSPA5 F2 CACNA1S CCL2 IFNG HAS2 CDK1 DCAF5 PON1 AKT1 SLC2A4 SCN5A PYGM ADRA1B FOS SOAT2 TOP2A SPP1 CXCL2 STAT1 NR3C2 NR3C1 ADRB1 JUN COL1A1 F8 NCF1 CAT IL1B ODC1 ADH1B NCOA2 PRKCE PDE3A BCL2L1 PRKACA HMOX1 MTTP CHEK1 CASP9 CAV1 HMGCR E2F1 F3 CHRNA7 CXCL10 CYP1A2 GSTM1 EIF6 RXRA ICAM1 HSP90AB1 ABAT BIRC5 SOAT1 F7 IGF2 ADRA1D GRIA2 MAOA GABRA1 VEGFA RAF1 XDH SERPINE1 CYP1A1 TOP1 PTEN HSD3B2 HSPB1 EGF MMP1 PCNA MAP2 CRP LTA4H BAX ELK1 DRD1 NR1I2 CHEK2 PKIA IL1A VCAM1 PLB1 AR HSD3B1 ADRA2C CLDN4 CHRNA2 HK2 OLR1 NQO1 PARP1 CHRM4 MAPK10 NOS2 KDR ADRB2 CCNA2 MAPK3 LYZ UGT1A1 RUNX2 ESR2 AKR1C1 DRD2 NFE2L2 CASP3 E2F2 MGAM PIK3CG PPARG MAPK8 CYP1B1 KCNH2 PTPN1 CDKN1A CYP19A1 RB1 PPP3CA PCOLCE HTR2C IL4 AKR1C3 GSR PRKCB NKX3-1 FOSL2 MPO ACHE IGFBP3 ABCG2 SULT1E1 PTGS2 MAPK14 MAOB INSR PLAT DUOX2 CCND1 CALM1 ACP3 IL6 CHUK PPARA NOS3 PRSS1 HSF1 PSMD3 BCL2 ADH1C ATP5F1B MMP3 GABRA5 DPP4 PLAU RXRB THBD TNF HTR2A CTSD EGFR MMP2 CHRM3 GOT1 PRKCA MET MYC CDK2 RUNX1T1 AKR1B1 HTR3A NFKBIA SOD1 GABRA2 NCOA1 ABCC1 IKBKB TGFB1 ACACA SELE CHRM5 STAT3 ERBB2 GSTM2 MAPK1 POR SLC6A2 TP53 RASSF1 ESR1 PIM1 GABRA6 ALOX5 PRKCD BAD SLC6A3 SREBF1 AHSA1 KCNMA1 COL3A1 NPEPPS

Column: 12906_2020_2815_MOESM4_ESM.xlsx-Table_S9-Supplementary_Table_S7_targets_for_Hepatitis_B
Caption: From the UniProt database, we obtained 2**4**  Additional file 4: Table S9. The therapeutic target data for HB treatment from four resources, including Uniprot, OMIM, DIGSEE, and GADA
Genes (232): PRF1 CLDN7 RTRAF HM13 MVK SLC23A3 DDB1 UBE3A SRXN1 YWHAE DDX60 STAT1 CPPED1 IKBKG CCDC85B ATG12 AMBP ACBD3 LDLR GRAMD2B FAS RFX3 HAVCR1 PPARA RXRA GYPA ADI1 NPIPB3 IFNL3 ANXA5 AGO4 NOP16 GPS2 HLA-DRB1 CLEC4M FAM174A HAVCR2 AGMAT HPX TNF CLDN17 CDK1 LTAP1 APC RFX1 PUM3 LMBRD1 GFER GRB2 MEMO1 NFKBIA RBCK1 COPRS OASL VIM ABCC6 SRPK2 ARLN POLR2E AIRE FUNDC2 NR5A2 PLCG1 TRIM14 APOBEC3F HLA-DRA C18orf21 DDX3X APOBEC3G PRRC2C CHUK IL10RB CCDC86 SEPSECS MIEN1 CD93 CREB3 TPX2 CDK5RAP3 SON IFNL4 CEBPA IFI44L CREB1 ADAR PCLAF CHCHD2 URI1 CLDN1 SRPK1 MIA2 APOBEC3B OCLN PIK3R1 CTLA4 IFITM1 ATP5MK HNRNPA1 SAP30L BST2 TIGAR RNF149 ISG15 HNRNPD IGF2BP1 CEP44 LPGAT1 AXIN1 SUPV3L1 HNRNPK KRT19 MRC1 FYN NUP153 FTCD CD81 MICB DEPDC1B STAT3 IFIT1 POLR2A VWCE VAPB HDDC2 PNKD TICAM1 KRT18 TMEM134 APOBEC3C TBC1D23 IKBKE SLC10A1 SRC FBRSL1 FBXL2 MX1 AKR1D1 SH2B3 TNFRSF1A EIF2B3 SARAF PCNX4 NELFA AP1G2 TRIM56 EPHA2 CLDN12 SPINK13 TRMT10C PML C5 RUVBL1 CCNA2 CLDN6 PSMA7 KRT8 HSPD1 EIF1 RARB BTBD1 SGK1 SRCAP GOLPH3 PIK3CA IFNL2 MBL2 SLC35F5 IFNAR2 EIF2AK2 TBC1D20 RSAD2 C6orf62 SPART IKBKB CLDN4 CMTR1 H1-4 IFIH1 RIGI CPQ NOLC1 TRIM22 HCK EXOC3L2 MAVS IGSF8 MET PSMA3 VAPA E4F1 GOLM1 LAMTOR5 PATL1 LGALS9 SMC5 FKBP8 ISG20 EGFR PPID MXRA7 IFI44 SERPINB3 NPM1 FLNB ATG5 CD209 HIBADH TFB2M RFX2 CLDN11 SMC6 PKN2 HFE APOA2 SCARB1 MOV10 LRRFIP1 TMEM45A SPATS2L AIP KRCC1 RSF1 CPEB3 SLC25A15 MTUS1 C1QBP FASLG LTBR CDKN3 CPD URGCP ASNSD1

Column: 12906_2020_2815_MOESM4_ESM.xlsx-Table_S9-Unnamed_6
Caption: From the UniProt database, we obtained 2**4**  Additional file 4: Table S9. The therapeutic target data for HB treatment from four resources, including Uniprot, OMIM, DIGSEE, and GADA
Genes (89): IFNA2 OAS2 TRPV4 JAM3 ESR1 TGFB1 IL6ST IFNGR2 IL4 IFNAR1 IL37 IL2 CCR5 OAS3 MET IL1B HLA-DQA1 CAST AGTR1 IRF1 MAFB ABCB1 CCL2 IL12B TNF PSMB8 CCR2 GSTM1 PTPRC IGF2 CD14 CTLA4 HLA-C VDR IL2RB ELF2 CD40 IFNG TNFAIP6 IL1RN KIT LTA XRCC1 IL2RA GNAQ IL18 HMGB1 IL10 IL4R THBS2 THBS4 FLT4 LACC1 CDH1 TYK2 AGT SPP1 JAK1 PTGS2 TBX21 ADAR OAS1 CCL5 KDR HLA-DRB1 IL6 TAP2 HLA-B RASGRP4 FLT1 GBP2 GSTP1 MX1 GOLGB1 HLA-DPB1 ANKRD55 PSMB9 IFNGR1 TP53 CXCR4 HLA-A TAP1 IL22RA1 EIF2AK2 CIITA EIF2S1 LPAR1 STAT1 HLA-DQB1

Column: 12906_2020_2815_MOESM4_ESM.xlsx-Table_S9-Unnamed_9
Caption: From the UniProt database, we obtained 2**4**  Additional file 4: Table S9. The therapeutic target data for HB treatment from four resources, including Uniprot, OMIM, DIGSEE, and GADA
Genes (115): NOP53 VEGFA KRT19 GFAP C3 IL2 CD14 SELL MMP1 ICAM1 CIITA SMN1 HLA-DRB1 GABARAPL2 SLC26A5 SLC6A3 TSHB CD4 CP SEPSECS RARB CD79A IFNA2 TP53RK IL10 HLA-DQB1 IFNA1 CDKN1A TLR4 TLR9 HBE1 IFIH1 COX5A NOS3 FAS HLA-A GOT1 UCHL1 ASGR2 SLC10A1 IL1A PPARA LAMP1 ALX3 GPR183 HYCC1 IL18 SLBP OSTC BAX PTGS2 CD55 PDCD1 CD86 RIT2 SLC17A5 ALB IFNG CD99 CUL5 IFNB1 CX3CL1 OAS1 BCHE C4A CEBPB SOCS3 CD80 AKR7A3 GSTA2 FCN2 CD74 COCH TNF PPP2R3A SOD1 CYP17A1 CD8A HGF AIM2 PELI1 IFI16 HSP90B1 DBH PSMD1 HLA-E IL6 IL15RA SSB IL4 IL2RA HNF1A CD40LG IFI27 ADRA2B GPT CD81 MRC1 IL5 CHI3L1 IL1B FOXP3 AFP IFNA8 NELFCD AGTR1 PYCARD TG FN1 HMGB1 IL13 PSMB5 SLC2A1 AQP4 TPO

Column: 12906_2020_2815_MOESM4_ESM.xlsx-Table_S9-Unnamed_15
Caption: From the UniProt database, we obtained 2**4**  Additional file 4: Table S9. The therapeutic target data for HB treatment from four resources, including Uniprot, OMIM, DIGSEE, and GADA
Genes (400): CD55 CEP44 GOLGB1 PATL1 TPX2 TNFRSF1A GFER AKR1D1 ASGR2 HCK EIF2S1 IL1RN H1-4 SLC6A3 SARAF HYCC1 E4F1 LPAR1 FASLG HLA-DPB1 FBRSL1 THBS4 HIBADH HNF1A NFKBIA HAVCR2 STAT1 CD8A ISG15 MX1 HDDC2 RFX2 IL6ST CD14 IFI44L LTBR SOCS3 CEBPB MXRA7 RSAD2 PTGS2 FLT1 AIRE FKBP8 RARB ARLN APOBEC3C CLDN11 CD79A RFX1 C5 IFIH1 NELFCD RNF149 RUVBL1 PPP2R3A MET GABARAPL2 NELFA HGF IKBKE JAK1 IL1B POLR2A SLC2A1 IFNA8 IFNL3 HNRNPK TGFB1 GSTM1 IL1A IL2RA PDCD1 HLA-A CREB3 TRIM56 PTPRC HMGB1 IL2 CYP17A1 SERPINB3 ELF2 PRF1 SPART IL5 AKR7A3 SOD1 JAM3 OAS1 HM13 MRC1 PELI1 SEPSECS MVK KRT19 SCARB1 GPT LGALS9 CD4 IL10RB SMN1 C18orf21 HLA-B CP MOV10 IL10 LTA ALB DBH SGK1 SMC6 PSMD1 GSTP1 CAST HLA-E CIITA CDK5RAP3 RASGRP4 ATG5 DDX3X ABCB1 SRC SELL HNRNPD DDX60 PRRC2C IFIT1 AP1G2 PSMB9 DEPDC1B GPR183 HNRNPA1 AIP CCR5 TICAM1 GYPA TLR9 TNFAIP6 CD74 NOLC1 PSMB8 PML CLEC4M AIM2 SLC26A5 IKBKB CHI3L1 AGMAT FYN MAFB UCHL1 TPO RIGI IFNB1 SON VAPA SMC5 BST2 IFNAR1 SLC25A15 HSP90B1 MICB TRIM22 HLA-DRB1 IL4 CTLA4 EXOC3L2 IL18 TFB2M PYCARD RSF1 EIF2AK2 HSPD1 LDLR TP53RK IL22RA1 THBS2 HLA-C KRT18 CDKN3 NOP53 VIM YWHAE IL4R IFNL2 EPHA2 LACC1 URGCP EGFR IFNGR2 AGO4 TRIM14 SUPV3L1 ASNSD1 PPARA PSMA7 KRT8 AFP AXIN1 FCN2 CD80 MMP1 IFNA2 CD81 TAP2 IFI44 MEMO1 AMBP CPQ APC AQP4 DDB1 CEBPA CD40LG GFAP GOLM1 BTBD1 CLDN1 CD209 PNKD PCLAF SPINK13 TRPV4 ADAR COPRS HFE MTUS1 PSMA3 MIEN1 HLA-DQB1 GRAMD2B SLBP ATG12 LMBRD1 ISG20 SAP30L OCLN URI1 IFNL4 IGF2 IFNGR1 ANKRD55 SPATS2L CD86 TG IL2RB CUL5 LPGAT1 C1QBP ADRA2B CDH1 LAMTOR5 PIK3CA CHUK HBE1 SLC10A1 PPID CLDN4 APOBEC3B AGTR1 MBL2 CCR2 RXRA OAS2 APOA2 NOS3 C3 CCL5 HAVCR1 IFNAR2 GOLPH3 IL6 CCNA2 C4A TAP1 CX3CL1 IFNG RTRAF IFNA1 CLDN7 SLC35F5 FAM174A PLCG1 PUM3 SRPK1 LAMP1 CPEB3 VAPB TBC1D20 CPD OASL C6orf62 CD93 ACBD3 HPX ICAM1 GSTA2 ALX3 TP53 OAS3 RBCK1 LTAP1 CD99 NR5A2 RFX3 IFI27 ADI1 ABCC6 TMEM134 OSTC CLDN12 IL13 TBX21 BAX KIT APOBEC3G CDKN1A KDR HLA-DQA1 BCHE FAS TNF TYK2 FBXL2 POLR2E LRRFIP1 KRCC1 NOP16 IFI16 CDK1 CCDC86 FLT4 TBC1D23 GOT1 IGSF8 SRXN1 IL15RA SRCAP TIGAR APOBEC3F CLDN6 NPIPB3 MAVS VDR GRB2 COX5A FTCD IKBKG NPM1 PCNX4 NUP153 IRF1 CD40 COCH RIT2 TRMT10C UBE3A ESR1 EIF1 ATP5MK FOXP3 GBP2 CMTR1 TMEM45A FLNB XRCC1 AGT PKN2 TSHB CLDN17 IGF2BP1 MIA2 SLC23A3 STAT3 SSB CCL2 EIF2B3 HLA-DRA SH2B3 GPS2 IL37 VWCE FN1 PIK3R1 CXCR4 IFITM1 CREB1 IL12B CCDC85B TLR4 VEGFA SLC17A5 PSMB5 SRPK2 SPP1 CHCHD2 FUNDC2 CPPED1 ANXA5 GNAQ

Column: 12906_2020_2815_MOESM6_ESM.xlsx-Table_S11-Supplementary_Table_S11_Hepatitis_B_disease_PPI_Network
Caption: larger region in the network. These eight protein targets corresponded to a degree of **6**  Additional file 6: Table S11. Hepatitis B disease protein- protein interaction network disease PPI Network. Table S12. Four topological feature values of Hepatitis B disease PPI network
Genes (248): NELFCD PRRC2C TLR4 CD4 RXRA COX5A BTBD1 JAK1 CEBPA C5 LTBR PSMA3 PPARA MX1 AIRE SOCS3 ESR1 C1QBP IKBKB PPARGC1A CD80 CLDN4 CD14 KRT18 NFKBIA KRT8 ACBD3 IFNAR2 IL10RB SON TP53 GABARAPL2 RC3H1 RFX3 CD93 CMTR1 RBCK1 GPS2 HLA-DPB1 AP1G2 HLA-DPA1 FBXL2 IFNB1 BLNK LTA KCTD9 MBL2 NELFA PSMA7 ITPA RUVBL1 LGALS3 RFX1 IKBKG APOE NOP53 GSTP1 HLA-DQA1 CDK1 STAT1 PATL1 NOLC1 PTK2B CCR2 TNFRSF1A ADRA2B PIK3R1 RIGI SSB NFKB1 CXCR3 IGF2 CD8A HNRNPA1 IRF3 PML CUL5 RFX2 CREB3L1 SPATS2L CCNA2 AGT SOD1 C4A IFNA1 MICA EIF2AK2 CEP44 IFIH1 PSMB8 CCR5 IFNAR1 ATG12 APOBEC3G ICAM1 TNFSF9 POLR2E CD81 FLNB CXCR4 EIF2B3 CD40LG DDB1 CPPED1 CD79A AIM2 GFAP ATG5 PELI1 HLA-A LAMP1 NR5A2 E4F1 HNF1A TRMT10C BIRC5 HGF FASLG HSPD1 SMN1 CDK5RAP3 CTLA4 DDX60L ARID2 HLA-C IFNA2 APC MOV10 C3 POLR2A EGFR TNFRSF14 IFI16 PTGS2 SRC HCK CHCHD2 BAX RIT2 IL4R IGF2BP1 EIF2S1 APP IL1B PSMB5 PDCD1 PSMB9 PLCG1 HNRNPD HSP90B1 APOBEC3F CHUK PPIB H1-4 EPHA2 OCLN MET MICB HLA-DQB1 AMBP ADI1 HIBADH CREB3 IGSF8 LDHA DDX60 HMGB1 URI1 AGO4 CD55 CDH1 LAMTOR5 APOBEC3B MAVS AGTR1 SRPK1 AR ANXA5 CCL2 IFNGR1 FYN ISG15 GOT1 IFNG FN1 TNFAIP3 CCDC86 TNF AIP CCL5 AXIN1 CFB CEBPB SMC5 YWHAE TICAM1 HLA-DRB1 CHI3L1 EIF3J CP IFNL2 PYCARD FKBP8 CD74 LPGAT1 ALB IL2RA DDX3X TAP1 CDKN1A PSMD1 APOA2 BECN1 HNRNPK HLA-B SRPK2 HLA-E HLA-DRA RARB IL13 ADAR IKBKE NPM1 SGK1 ABCB1 INTS10 URGCP CPD IFIT1 IRF1 PIK3CA CD209 PLG GOLPH3 SMPD1 GRB2 IFNA8 VAPA NOP16 APOBEC3C MRPL3 CCDC85B CIITA CD86 PKN2 CDKN3 LGALS9 CREB1

Column: 12906_2020_2815_MOESM6_ESM.xlsx-Table_S12-Supplementary_Table_S12_Four_topological_feature_values_of_Hepatitis_B_disease_PPI_network
Genes (288): TAP1 CD93 IFNGR1 IGF2BP1 MICA FAS AIP IL1B OAS2 KCTD9 IFNA2 RFX4 RSF1 CDKN3 IFNG AFP IRF3 NOP16 IKBKE TP53 ADRA2B PNKD CD4 MAVS IFNA8 LAMTOR5 RBCK1 TRIM22 LDLR KRT18 CEBPB CPPED1 VAPA SUPV3L1 CD80 SMN1 SRXN1 MB SMC6 APP SARAF TP53RK IFNGR2 ESR1 TLR4 HLA-DQA1 LRRFIP1 CD86 PATL1 RIT2 NOS3 ATG5 C1QBP RUVBL1 PUM3 CDH1 SLC17A5 ELF2 PSMA3 DDB1 HLA-DRA MBL2 IKBKG C4A NFKB1 AIRE PSMB5 CDK5RAP3 ICAM1 HGF TICAM1 MICB GPS2 IGSF8 HLA-E DGAT1 CCL5 TG BTBD1 HNF1A FASLG PML UBE3A CREB3 ADAR RFX2 IL2 RC3H1 PLCG1 NELFA CDKN1A APC TNFSF9 POLR2A ABCB1 STAT3 BIRC5 RARB SCARB1 UCHL1 EIF3J CEBPA APOE IGF2 APOBEC3B CDK1 AGTR1 RXRA CD40LG MET OASL NFKBIA PPP2R3A CXCR4 HLA-DQB1 CHUK SOCS3 MX1 VIM FLNB JAK1 CD74 PSMB8 SRC THBS4 IL2RA CXCL10 SRCAP HLA-DRB1 LTBR PPARA SERPINB3 PDCD1 IFNLR1 IFI16 PTGS2 FN1 TRIM56 AP1G2 HAVCR2 CXCR3 SMC5 RFX1 SEPSECS IFIT1 AMBP CP AGT GPR183 APOBEC3F CCR2 CPD TIGAR SRPK1 STAT1 SGK1 HLA-A PPIB HIBADH RIGI TNFRSF1A PTPRC SPATS2L MOV10 IL17RC CMTR1 LTA CD81 LGALS3 PKN2 SELL TBC1D20 DDX60 CCR5 ISG15 AXIN1 CD40 TNFSF10 IFNL2 TNFRSF14 CYP17A1 OCLN SMPD1 TNFAIP3 PSMD1 PSMB9 GOT1 EIF2AK2 HCK NOLC1 EIF2B3 APOBEC3G MMP1 APOA2 SSB PTK2B KRT19 POLR2E PPID XRCC1 HPX HLA-C CREB1 PELI1 HLA-DPA1 HNRNPK CD79A TGFB1 ADI1 CCL2 NELFCD IFNA1 GABARAPL2 MRPL3 RFX3 HLA-B LGALS9 HNRNPD IFNAR2 IKBKB NUP153 HSPD1 HNRNPA1 TAP2 INTS10 NOP53 PLG ACBD3 GRB2 CLDN4 SOCS1 SH2B3 FKBP8 TNF KLRK1 SON GYPA COX5A LPGAT1 CTLA4 PRRC2C DDX3X TPH1 CD8A KRT8 OAS3 FYN TRIM14 SOD1 YWHAE EPHA2 NR5A2 HMGB1 CFB SRPK2 CD14 H1-4 PIK3R1 VDR HSP90B1 CUL5 NPM1 FOXP3 GFAP ANXA5 LDHA URI1 PSMA7 IFITM1 PIK3CA IFIH1 YTHDC2 ATP5MK TRAF3IP2 LAMP1 IFNB1 GOLM1 EGFR GSTP1 CCNA2 IFNAR1 URGCP EIF2S1 PPARGC1A ALB KIR2DL3 CD55 CEP44
